Paper: PMC8835736
Source: Rummagene, which extracts columns of genes from supplementary tables. Genes are given as human symbols even where the study used another organism, and not in the table's order.

Column: ijms-23-01506.nxml--Target
Caption: −6.93 to −4.80 kcal/mol (MBE). The pKi values ranged from 1.81 to 127.29 µM (**Table 1**)  Binding energies and pKi values of CSA binding to inhibited and stimulated kinasesWNK3EIF2AK2p38γRPS6KA3PAK1PRKCBLYNGRK2TSF1EPHA5
Genes (9): EIF2AK2 EPHA5 GRK2 LYN PAK1 PRKCB RPS6KA3 STK16 WNK3
